Source: Rummagene, which extracts columns of genes from supplementary tables. Genes are given as human symbols even where the study used another organism, and not in the table's order.

Genes (1336): RAB3IP, EDNRB, DNAJC7, NBPF9, NXT1, BACE2, NEK7, RHOG, PSMD11, MLX, PLEKHA3, SLC25A15, NINJ1, PXN, SLC6A8, HELZ, SINHCAF, UBE2B, ARHGEF39, MECP2, ZNF586, MMD, FAM217B, HMGXB4, STX12, DTWD1, AK2, TMED4, PRRT1, PPP3CB, VAMP1, SENP1, WAC, PSCA, PTBP3, RGMB, CPM, CLIC4, RGS10, CALD1, ATG7, EXOG, SMG7, AGAP3, FERMT1, BLTP2, PAX8, JTB, ZDHHC6, SNX13, SORBS3, ZXDB, DESI2, UROS, PTGR3, GLIPR1, ALOX12, BAG1, APEX2, PRKD1, COPS7B, PIGX, SMUG1, CSRNP2, COX16, HOXC13, RAB23, NREP, SIL1, SATB2, GNAS, OPN3, CCNG2, SF1, MAPKAP1, GSPT1, TNPO2, RAB1B, CYB561, UBE2D2, SOX13, ARID1A, RSBN1L, CCDC167, TCEAL8, PHKA1, GPAA1, ZFP91, APAF1, USP31, MATR3, ZNF385A, TMEM9B, PTPA, HECTD2, DNAJC27, DYM, MORN4, PAK1, SRSF11, EIF2AK1, SCMH1, SNX15, STK16, DDC, TENT5A, ARIH1, C19orf12, AP1M2, CRTAP, FAM89B, THAP11, DUSP3, HOXA5, RFC1, PTGR1, CRK, TMEM41A, HAS3, LITAF, MDFIC, CREBL2, ZBTB2, ZDHHC4, THRA, PITX1, PPARG, RAB18, TRAM1, TMEM254, SKP2, NT5C2, PDP2, TWIST2, ZBTB6, ARL8B, RNASEH1, ZNF436, MAP3K3, SCAF4, ABHD5, C9orf72, NAPA, POGK, PANK1, BCL10, HTR1D, XBP1, ZNF512, ARPC4, ZCCHC24, PDPK1, GNB5, FCGR2A, ADAM15, ALDH6A1, BCL7B, SLC75A1, LPGAT1, JAK3, AJUBA, TGFA, NPTX1, SIAH2, MGLL, INTS5, KATNBL1, BCL2L11, LRRC41, PYCR1, DGAT1, PACS1, MTMR12, PIM3, ERLEC1, PSPH, PLEKHA2, SRD5A1, MBD6, ACAP2, DLX4, FBXL20, TNFAIP1, ST13, OIP5, PBX3, YEATS2, SEC61B, AQP3, TMED10, CHEK1, RETREG2, PAK2, EI24, PIGV, SLC41A1, RBM4B, TASOR, NR1D1, DTD2, MYT1L, PKD2, ARL1, ETHE1, SOCS5, TRIM16, FHL2, MAPRE2, ITPRID2, PORCN, RCHY1, NIPA2, ZMAT3, ANGEL1, RAF1, JAZF1, EPM2AIP1, HSD3B7, PARP16, PDPR, WSB2, FAM177A1, SUV39H2, SEC22C, PEX19, PAQR7, GDE1, PCBD2, DCAF10, CD55, KIAA0825, MKNK2, CD47, HPS3, KHDRBS1, OAF, SH2B3, RNF139, MDM2, KCTD6, RAB14, EHD2, TARBP1, SRL, UBE2R2, MAP2K1, PPM1A, GRINA, CTDSP2, MBD3, TMED2, DALRD3, POM121, BACE1, KHNYN, FAABTP, SMIM29, RAB6A, ADH5, CTDNEP1, MIB2, CIPC, CDC27, SMAD5, S100A16, RABL2B, EIF4E3, SLC25A23, RABL3, BCAR1, INPP1, DR1, PTK2, ELK3, RALB, STRN4, CHD8, SPIRE2, BET1L, CDC14B, CNOT9, B4GALT5, ABLIM1, RBPJ, FCHO1, MTCH2, BMPR2, TXNDC5, PCBP2, MAPKAPK3, NINJ2, AKR7A2, DIMT1, CASC3, BOK, FZD4, HMGA1, TTLL5, PSORS1C1, HOXC10, NPRL3, TRAM2, TRIM14, HSD11B1L, SYNGR3, ELF4, SERAC1, SLC9D1, RABL2A, USP13, H2BC5, RARG, F8, TTC19, GCLM, ANKRD17, JRK, PGRMC2, RTL6, ST3GAL2, CENPV, KDSR, RAB40B, TCTN3, B3GNT5, TINCR, TRIM29, GPR87, PKIG, PLPP5, NLK, SCAMP2, TAP2, RBPMS, RPRD1B, DDAH1, TBL1X, SLC36A1, ADPRHL1, NCK1, RHOF, HERC3, POPDC3, AIMP2, MECR, EIF2AK2, CPNE3, SCML1, KCNT2, STX7, SELENOM, PHF12, GIT1, TBXA2R, PEX11B, ACOT8, PRKACB, STRADB, MAP3K7CL, SP1, MAX, DNM1, SYNGR2, TCTA, UCP2, TMEM243, RPL23, GK, NRBP2, ELF3, VAMP7, TWSG1, TBC1D13, TGOLN2, CEBPG, CP, BAK1, B4GALT6, FIBCD1, CCAR2, ISOC1, BAX, MYBL2, PSEN1, MED28, ZNF444, COQ4, BBOF1, LETMD1, SLC44A2, ZNF529, NDST2, CERS5, LYPLA2, TMTC1, GNB1, ARL2BP, TPRA1, TUSC3, DEXI, BASP1, YME1L1, RNF38, TCF12, RAP2A, PSKH1, SUPT4H1, RAD23A, AGFG1, NFAT5, SLC35B4, TOMM34, GALNT1, CDK16, TTPAL, EIF4E2, USP3, TRAF7, RARRES1, SHISA5, MIMS2, DESI1, CDC25B, UBQLN2, ADCK2, TSKU, CHRAC1, MAP3K12, RNF11, UBE2G1, ELK1, FAM107B, G6PC3, TMEM184B, RAB34, DAB2, PSMD9, DIABLO, PDLIM1, GTPBP2, AXL, GTSE1, QDPR, GOSR2, TAGLN2, ELL3, CNTLN, PMF1, MCTP2, SPINK6, FKBP11, F2RL2, SMAP1, PLLP, ATXN10, GPR160, SORBS2, SOX7, KLF3, KDM5B, PLAGL1, MOB1A, CAV1, RALBP1, SLC15A4, PKM, CREM, UBE2J1, SIRT3, B4GALT2, DCLRE1B, PRRC2B, CHST14, S100A10, EFHC1, PBX1, CTBS, SNAP25, SLC66A3, TAPBP, M6PR, ICMT, ADO, SPTSSA, ZFP36, MLF2, IDE, CTNNBIP1, GTF2H1, LRRC28, H2BC12L, KCNK1, SLC35G1, HMMR, BPNT2, TFF2, UHMK1, CDC42SE1, CAV2, AKT1, PIP4K2B, BLOC1S3, SNRNP27, CTNND1, PABIR1, SEC14L1, ZNF561, PIGW, EME1, HTRA3, SLC35A5, SMYD5, KDM2A, IL6, EPOR, CCND3, MAPK3, CTSO, TSPAN14, SP2, GOLGA7, ACTC1, LPIN2, AKT1S1, URB2, MIF4GD, PPFIBP1, RNF24, RANBP10, ZBTB34, DCTD, PDXP, RAB28, PRDM2, PUDP, TSPAN6, AIF1L, KDELR2, CDK2AP2, RAB30, PPP1R11, ZNF410, GFPT2, GAPDHS, ARFIP2, FBXW2, FBXO41, SMARCAD1, SRM, BOD1L1, NCSTN, GNG12, TSEN15, NTAN1, CLDN1, HMGN4, EXD2, MGAT1, FOXN2, SLC36A4, NRF1, KATNAL1, FOSB, MFHAS1, UBE2N, PDE4A, AGPAT1, NUAK2, CSNK1A1, CDK4, MICALL1, TYSND1, DLGAP4, FAM120A, ZNF451, LACTB2, REPIN1, TMEM126B, TTYH3, CRB1, LYSMD1, EIF3E, PPP2CB, SRSF5, MTMR4, FOXJ2, VGLL4, LDLRAP1, NRM, RHBDD2, CCNY, TEAD1, RAB8B, NDST1, SRCAP, PIGF, ADIPOR1, ELK4, ARIH2, ATP6V1B2, P2RY6, FBXO7, NXT2, FKBP7, TFDP1, ST7, POLR2C, TOMM22, ATG10, BTBD2, REEP3, UBAP2L, ERG28, TMEM165, PTPDC1, ACTR3B, VTI1A, PNPO, KLHDC3, SUMO3, MSRB1, COX10, BRI3, ARAF, SLC9A5, OAZ2, SOCS2, ANAPC13, RRAS2, TNKS2, PTPN9, CDIP1, CYB5R4, LHX2, CRTC2, ZNF273, GSTM2, DUT, BTG2, STX3, HDAC7, HUS1, FOXO1, ZNF280B, OLA1, FAM199X, MED1, RAP2C, CMTM6, PLPPR2, NFS1, TFAP2A, AP1S3, TINF2, TTC5, SOX4, ETS2, EZH1, RUSC1, SFXN2, MMGT1, CASP14, PDE4DIP, PIP5K1A, SHC1, RAB11B, U2AF1L4, PPP1R18, SLC18B1, NAGA, POFUT3, TUBE1, EXTL2, MED21, DYRK2, JAGN1, VCF2, BLOC1S6, HIBADH, RAB5C, APTX, KCNC4, SNX11, FAM53C, ASF1B, NDE1, LY6G5C, NDEL1, NLN, MYCBP, TIMM22, ZMAT2, CNOT8, DUSP5, COMMD7, TRIM8, EIF4EBP2, DUSP7, ENTPD5, AP2B1, POLDIP2, ZDHHC12, UBE2E3, LZIC, PGAP4, STX17, PIP4K2C, ZDHHC9, GRAMD2B, MTRR, SCD, KAT7, PYM1, FBXL4, CTDSP1, GANAB, PPTC7, CGGBP1, RNF130, SUDS3, C6orf136, ZNF655, TES, TARBP2, EPS15L1, SERTAD2, SLC25A37, APH1A, LARP4B, ZDHHC2, ENTREP3, ANKH, LCA5L, CASP2, G3BP1, LUZP1, TLCD3A, NECAP1, CENPA, B4GALT7, ERAL1, YY1, FANCA, PDCD6, FBXO22, RYBP, TP53RK, PHF1, AP1S2, AGPAT3, NIPA1, YTHDF3, RNF41, GSTM1, SEC24B, WASL, SCRN3, ADA, WIPI2, TNFRSF11A, LANCL1, SPRED1, LSM4, GIGYF2, GRB2, NFIC, ENY2, ZBTB26, SLC25A39, PLAGL2, MIER2, CFLAR, TBC1D20, FECH, C6orf62, LSM5, SLC35C1, BRWD1, HOXA3, IKZF5, TNKS, RRP12, SACK1D, ULK3, FBXO25, DOCK9, NR6A1, UNC50, MAPK9, UBQLN4, CBLB, RAB5B, DVL3, CHD1L, DCAF12, FXYD3, TCEA1, PAQR3, PIM1, PHC2, MAP2K3, ARF1, YWHAZ, CDA, DIXDC1, RHOD, FBXO3, UBE2E2, ATOSB, UPK2, PITHD1, BTG1, ZNF280C, LEPR, LYPLA1, RUNX1, SLC10A3, FBXO42, TPGS2, ATP6V0A1, GOLPH3L, ZNF124, PLEKHA1, PHTF2, HAPSTR1, GNG10, HSPB7, TIMM17B, TRIB3, TMX4, COQ6, TMEM268, APOOL, SF3B4, SLC17A5, EIF1B, ADIPOR2, TEX261, SLC31A2, TBC1D19, AHCYL1, RPL28, SEC61A2, MAPK1, NETO2, EFCAB14, OSR2, SLC35D1, SKA3, ATG13, GSTA4, SLC16A5, USP15, AGO1, PCGF2, UBE3C, TM9SF1, PPP4C, RNF125, CLN8, OSBPL8, SLC25A11, CCNI, MCU, PSME3, FAM114A2, ARF6, UBE2L3, RC3H2, FRAT2, ALG3, SNX4, DNAL4, VAMP2, XPO4, SPRED2, HBE1, CACUL1, SDCCAG8, PRKD3, PREB, ZSCAN22, TRAF4, PPP3R1, NHSL3, FEM1C, SESTD1, NCS1, FLOT2, UBAP2, IFT52, NRGN, GPNMB, LMBR1, PPIC, METTL4, CDKN1A, CYB561D1, CES2, BCL2L13, PTDSS1, UNC119, MICB, NOP16, ALAS2, TUT1, ASPH, TAX1BP3, CIDEB, ZNF384, XK, SAYSD1, UBE2A, H2BC21, CDK12, CDH24, MTMR2, MPDZ, CNIH4, ARRDC1, MAL2, ARG2, FRS2, PRR3, HDGF, SIAH1, TNFSF13, CNOT7, DMTF1, PRDX6, SPATA2, MEFV, SRSF8, CD24, LRRC20, DCAF8, TMEM8B, EIF4A1, LATS2, MED31, LIFR, PTAR1, RBM15, DBNDD2, SIDT2, NOL7, PLA2G12A, ATG9A, THEM4, HOXC11, SEH1L, RNF167, SAMD10, DEDD, BID, PUM2, GABARAP, CNIH1, RHOB, TENT4B, FERRY3, ABI2, LHFPL2, CIP2A, PRKRA, VANGL1, EIF4H, PPARA, CD99, BCAP29, UGCG, SNX27, PTK6, RCOR3, NQO1, RBCK1, ASB13, NDFIP2, YWHAH, PTMS, SAMD1, ABHD16A, NF2, TPP1, ALG1, B4GALT1, S100A3, GMFB, PCGF5, MCCC2, MBP, FOXN3, ST3GAL3, KLF6, PEX13, TMEM183A, SLC39A8, PGAP6, PDLIM5, N4BP1, RNPEPL1, STK24, WDR77, EMD, TIRAP, SRF, PCBD1, RTL8C, ZFYVE21, SMARCC1, PTPN1, NPDC1, PTPN18, CGA, TATDN2, PURA, ZBTB44, MAZ, POLE3, PCTP, B4GALT3, IGDCC4, FANCG, NPL, SIGMAR1, IKZF4, ZNF254, CARD8, IMPACT, SLC11A2, SEC24A, NIPSNAP1, MBTPS2, ZBTB33, RNF135, TMEM39B, SIX2, DNAJB9, EPB41L2, BRAF, BAZ2A, GTF3C2, MAP2K4, BCL9, DPM2, ACTR2, CABLES2, WDR37, PSME3IP1, PCIF1, THAP10, CAMTA2, GNA12, IL15, NEDD8, MEST, PPP4R2, H4C14, UBIAD1, TMEM120A, CTNS, TGIF2, ANKRA2, MLLT11, MTHFD2L, FKTN, AP1S1, CARD19, UBE2V1, PIK3R2, MOB3A, B3GALT6, TNFRSF10D, HSDL1, RASA2, MARVELD1, YPEL3, EIF2B5, ARF5, ZNRF1, YWHAQ, TTL, CDKN2C, NFRKB, CDCA4, TWF1, TRAK1, BCL9L, MICAL2, SDR39U1, GLYR1, RARS2, PPP2R5E, GLCCI1, BMAL2, IDS, ABL2, TMEM97, CUL4A, BLOC1S4, SNX12, CDK6, SPPL3, FAM13A, ZNF398, RNPEP, ELOVL1, TMCO6, ZKSCAN8, PDSS2, SAV1, PLEKHH1, E2F4, FAM120AOS, VPS72, LDOC1, CYB561A3, HAUS2, SH3GLB1, CMTM4, BSCL2, METTL9, MIDN, GPR61, PRSS16, MMP19, DNAJA4, F8A1, SLC25A19, RFX5, RAB2B, ARMC10, TMEM50B, JPT2, H4C8, LPCAT3, IQSEC2, SPG21, INSIG1, LMBR1L, BAG4, CBL, PPP2R5C, TXNL4B, COX11, TCEA2, RALGDS, RRAGC, PAPOLA, PLEKHF2, MAPK8, BCKDK, PPME1, LY6K, STAC, SATL1, CCDC50, TSPAN17, CANT1, FYRD1, PDE1A, MFAP3, DCAF7, LNPK, SENP2, PHF10, ATOH7, PROSER1, PFN2, GPR107, OCRL, SGPL1, PEX2, KRAS, ZNF580, CBX5, ATE1, DUSP14, ZBED3, ZNF395, IER5L, PNKD, GGPS1, TBC1D22B, SDHC, SETD3, RAB2A, ACVR1B, APOBEC3C, WIZ, PTP4A3, ABHD4, CMIP, SNX16, KCTD13, TOR2A, VAMP3, ILRUN, BTBD7, EP300, HAUS5, BRPF3, MYLIP, ITGB1BP1, SNTB2, PPT2, DHRS1, P2RX5, FBXL14, CPNE2, DMKN, TSPAN13, MPL, TMEM42, TMPO, TUBGCP3, ZNF286A, RNF141, R3HDM4, PCED1A, SRP72, SLC25A22, ZDHHC16, CTDSPL2, STARD3NL, MOB3B, SLC25A51, PDLIM7, CST3, FBXL5, PPP6C, RHOT1, SLC35D4, DPF2, NKIRAS2, MEF2A, DHCR7, STK17A, PIAS3, POC1B, E2F5, RNPS1, MOSPD3, USP21, PRKAB2, IL13RA1, CDR2, ALKBH1, TCFL5, MLLT10, GDAP1L1, CAMK2N2, STAU1, SERP1, TRIM26, AGAP2, SMAD2, KCMF1, PRUNE1, STUB1, RBM18, SMARCD1, RAC1, CHPT1, CDK19, ISCA1, GNAI2, SLC29A2, OTUB1, GALNT2, RBM7, BCL3, PAQR5, NECAB3, YIPF3, BOP1, KIAA1958, CCDC34, SUPT7L, TULP4, PLSCR3, RNF26, UBE2F, EEIG1, NCOA3, GAS2L1, URM1, OSGIN2, ERCC1, CDC42EP4, STYX, THTPA, CD276, HSPA14, PLEKHB2, FOXL2, ELAVL1, PGLS, NFKBID, DRAP1, CARHSP1, KLHL15, NSUN3, RAD51D, FBXO27, ATF5, CALM3, SLC25A1, CELF1, CBFA2T2, GPD2, UBL3, PDK3, HNRNPUL1, RABIF, SNX17, HOXA10, C6orf89, MED14, PLPBP, FKBP1A, ARL5A, NKTR, SLC4A7, FNDC3A, SLC25A32, ZNF232, SLC35A4, SHKBP1, AK3, LY6G5B, AP3M1, AMD1, SLC35H1, MYADM, SNX3
Column: gb-2006-7-11-r113-S4.xls-PTB_associated-Gene

Genes (1066): PRPF3, NUDCD1, DCAF4, CWF19L2, SQOR, LARP7, FASTKD2, ARPC5L, SNUPN, PRRC2C, ECD, STX8, SCAND1, PRKCZ, CLPB, FANCB, CLU, EIF2B2, DDX27, TPCN2, ZNF195, ADM, TIMM44, NRBF2, ORC3, GSTM3, RABL6, MSH6, SDF2L1, VRK1, HSPB3, NFX1, TTC12, NEK11, RCC1, PGBD2, ZGPAT, IFNGR1, USP20, SLC27A3, STXBP3, GATD3, MTRF1L, JUNB, MED8, MTHFD1, SAFB2, SAP30BP, RSPH1, LIG4, R3HCC1L, SERBP1, CDKL3, HEXB, IL1RAP, KIF15, SMU1, CCT2, ZNF250, DHX38, ISG15, ATP23, TFEB, KBTBD3, TFB1M, ZNF638, CFAP298, GPC1, HARS1, MRE11, LYPLAL1, BRCA1, RECQL, EIF3D, XRCC5, USP48, AKT3, PKP3, BDNF, CLPX, FUCA1, PINK1, TRAF2, FUS, ZNF277, CFAP20, MRPL1, HNRNPM, GNL2, MIA3, PAF1, HSPA4, SEZ6L2, EIF2B4, FAM156A, PPID, NTHL1, U2AF1, PWP2, FBXO16, TOR1A, UTP18, THG1L, MAST2, AKR1C1, FLNA, PLRG1, FKBP2, TACC3, PRPF40A, GOT1, NDUFA10, ERP44, PSMD2, TOP1, NIPBL, CNOT2, CCDC59, SNRNP200, THOC5, NOB1, CD99L2, PARD3, ZNF565, RTCB, PRPSAP2, RFXANK, CTSD, GTF2I, TRIM24, DHX16, PSPC1, GRN, GCN1, TNIP2, AIFM1, KIF18A, IFIT2, RGS2, FEM1A, UIMC1, CIRBP, MKI67, EXOSC10, CHORDC1, IDH2, TRMT10C, BANP, STXBP2, CD44, CCT7, NUBP1, P4HA2, EIF4G1, MTRES1, HIBCH, MTIF3, CSTF3, SS18, GIT2, MTBP, CLYBL, FARS2, MASP2, U2SURP, ILK, MRPS5, ZNF7, ADGRA2, PRKRIP1, DNAJA2, ACAD9, IK, RIDA, TSEN2, NDUFAF1, FAIM, CDV3, EBNA1BP2, PARP2, ACTR8, HNRNPU, DHPS, RRM1, KDM1A, ASMTL, GOLGA4, LAMP2, GBP3, NAGK, ZNF485, APC, MTR, TRAP1, LUC7L, TXNL4A, HAT1, FHOD1, TRNT1, TUBGCP5, EIF3G, TASP1, FKBP15, AIMP1, CBS, RIOX2, ZCCHC17, BRCC3, POLR1C, FAM50A, TAF8, WFDC1, EXO1, BPTF, ESF1, SNAPC1, ANKRD36, ZNF622, MRPS18A, AATF, MAGED2, CETN3, ARHGDIA, COG4, PTPRF, APOA2, ADAM17, NDC80, SLU7, COPA, NUP88, FZR1, THYN1, DHODH, BAG3, FTSJ3, BTN3A3, KIFAP3, GALK2, NMI, ZNF394, KYNU, FIP1L1, NUP35, SEC62, SLC27A2, ODR4, ZNF3, DDX39A, BAZ1A, GATB, TWNK, PUM3, ELP2, DPCD, PSMC3, CDC23, EXOSC2, NRDE2, RASSF9, CALML4, SAFB, EXOSC4, ALMS1, SGCB, ZNF507, SLC12A7, SF3B2, TACC2, ITGB5, RPP38, UCKL1, GTF2F2, ROCK1, P4HTM, VWA5A, HADHA, HDLBP, SLC26A5, LAMC1, IFT122, PYCR2, GADD45B, COMMD3, CFB, MRPS31, PTPRA, HSPH1, COG8, STK25, TSNAX, PSMC6, ACADVL, RING1, NID2, PTPRM, MRPL2, TFB2M, DDX50, FRA10AC1, EIF3C, PTPN2, BRD8, BPNT1, IER2, TIMP2, DMAC2L, CUL1, SCYL1, RAD50, NUDT6, C3, ACTR10, P3H1, NOLC1, EAF2, ATR, HACL1, RANGAP1, MYO10, DNAAF4, GNL3, PNPT1, DDX1, GGNBP2, CBR1, ENG, PDHB, USP16, BLZF1, HCFC2, TGFBI, PIERCE1, PROCR, ITGA6, MED18, ACAT2, CEP43, SP100, DNAJA1, THOC2, SULT1A3, SON, G6PD, ILF3, SYAP1, CSTF2, WDR3, ITGB4, STK3, LIN37, CTSS, RBBP8, GBP2, FAHD1, MBD2, ADPRS, LANCL2, ZNF184, DHX8, CDC45, NUP37, MPHOSPH6, GABPB2, ACTR6, LIAS, KIAA1586, PTGR2, SERPINI1, OS9, STAT1, PRPF19, TERF1, AMACR, COQ8A, RANBP2, CHMP4A, LRRFIP1, HSPA5, UTP3, ABCB6, SPAG5, CSF2RA, CNNM3, ZNF23, PI4KA, FGG, ULK4, EHHADH, PPP1R13L, MIS18BP1, PPP2R3B, SRSF3, DOCK7, NADSYN1, EEF1D, TRMT5, KRT7, SLC4A1AP, ANAPC7, DPH5, ZMYND8, SNX8, ACAA2, AFG3L2, PIK3C3, ECPAS, CYTH2, MSH2, ING3, EIF5, MORC2, CFH, PMPCA, LMAN2, PIGL, HTRA2, ARMCX5, SYNM, PHF14, HMGN5, DPP3, TMLHE, JMJD6, AP4B1, ZSCAN21, CLCC1, ACTN1, OMA1, DDX10, PAGE1, DKC1, PIBF1, SERGEF, SPART, THRAP3, NOP58, ZC3H7A, EZR, MBIP, SMARCE1, PSMD3, POMT1, UXS1, PDIA3, MRPS22, MSLN, EMC1, ALG13, SAMM50, EIF2B3, ZNF143, EHMT2, METTL5, DLGAP5, MCM3, BCAR3, NDUFS2, DDX5, THUMPD3, WAPL, SPA17, MED7, XPA, MCM6, CYBA, PFKL, GDF15, TFDP2, DDX23, GSS, TUBGCP2, EZH2, APOBEC3B, KIF22, PPP1R7, PQBP1, AKR1C3, NEMF, ACAA1, UGGT2, DHX30, VPS28, CHAF1A, SNRNP70, GPALPP1, KIN, BTD, SLC39A7, GUSB, FANCL, SCO1, LMNA, NRDC, NKAP, NANS, DNAJC2, PPIL4, PNN, DYNC1I2, IMMT, PDCD2, HAGH, NGDN, LAMB1, USE1, ARMH3, RTN4IP1, FDPS, PCMT1, CEMIP2, DDX24, RIOK1, OPTN, TBCD, NUCB2, HMOX2, SMC3, EMILIN3, MTIF2, IL27RA, MESD, ELP3, DYNC1LI1, TBCE, RNMT, CKB, MAP2K2, RUVBL2, TAF12, BBS1, LAP3, SSRP1, CCDC125, GTF2H2, PRPF18, CCDC18, FH, EIF3A, KTN1, DNASE2, TFAM, FUT8, MTO1, YTHDC1, ELAC2, ZNF274, SRSF7, CTTN, RIGI, HYI, MGMT, P3H4, CLP1, CDK5RAP1, GMPPA, SMARCA5, ADRM1, SELENOO, PDIA4, OFD1, CARS1, THUMPD2, NSMCE1, KIF23, ABCA7, PLOD1, TRNAU1AP, ABCF1, DHX32, MUS81, RNASET2, NUDT9, UPF2, MCAM, FGF2, COPE, TFPI, LETM1, IDH3B, BBS2, DNTTIP2, APOL2, ZNF302, TGS1, PHAX, SLC6A15, EPS8L2, WRAP73, SPAG4, GPATCH1, SCFD1, SMC6, TIMM21, HOOK2, RMND1, NIFK, CDC20, TGM2, LTV1, BSG, IFT27, KIZ, UPF3B, LYAR, NAGPA, DIAPH3, PSMD1, SGCE, NDUFV3, LARS1, BCHE, PCGF1, RIT1, TYW1, SNW1, PPP6R3, IDH3G, DDX28, AIP, FEN1, SNRNP35, UBQLN1, SAP30L, SFPQ, KAT8, STIP1, STAT5A, BYSL, API5, MCM7, GFM1, CCDC174, MPHOSPH8, ECI1, ICAM1, TDRD3, KRT16, TXNDC9, GTPBP4, SRRT, WDR43, EXOC7, NFKBIA, NAA35, ALDH7A1, MBD4, GTF2F1, RDH11, KNTC1, LXN, HLA-B, ORC4, CD2BP2, POLR3C, PPIG, TTC1, MRPL28, TRIP10, MICU2, C9orf85, MNAT1, LOX, ATP6AP2, PAXBP1, SULT1A1, HRAS, MYBBP1A, CD9, ESS2, TRMO, UBA5, NFYB, POLD1, KDM4C, SULT1A2, PUS3, AKAP8, RRP1B, LLGL2, POLG, ZC3H8, ZNF644, GAK, HNRNPA2B1, PCCB, POLR2B, CREBBP, KBTBD2, ZNF146, DDX54, NUP43, FBXO2, SDAD1, ALCAM, BDH2, DPPA2, CPSF3, BUB1, PPAN, SEC13, HNRNPDL, GSTZ1, FAHD2A, CASP4, TCOF1, MTERF1, ERP29, ZNF182, NFXL1, ERCC5, RBFA, GOLIM4, DNAJC11, GBA1, PPP2R3C, MTRF1, RPUSD2, NOP14, FKBPL, ASF1A, DDRGK1, PEX3, NOSIP, THOC1, GAD1, RPF1, SCAF8, SGO2, UBR2, CDC40, EIF2S1, ATP1A1, NCAPG2, MRTO4, CTSL, GFM2, GPKOW, MCM4, MRM3, SIRT5, TRMT11, TALDO1, CENPU, SEMA3A, XRN2, TRUB2, OCIAD1, BCAS2, DHX29, PSMD13, NUBP2, AAMDC, ZUP1, TBL3, CENPE, RUFY2, RBM25, PLD3, RIOK2, NDUFAF7, NAT1, CRYZL1, LARS2, MRPS9, NUCLEOLIN, VCP, EFTUD2, PARP1, CCDC47, PIR, CMAS, THOP1, BLM, IMMP2L, PGM3, PHF20, TOP2B, TAF5, VTA1, MAPKAPK5, TIAM2, CTNNA1, HNMT, GRHPR, ZFPL1, WWC1, GRSF1, HMGB3, CDC5L, TRIP4, PRMT5, ADSL, DNAJB11, SMARCB1, TPP2, CEPT1, GAR1, LGMN, AREG, MED6, LDLR, TCEAL4, ESCO2, RABEP1, PLAUR, PLXNB2, PAK1IP1, MYPN, KYAT3, L1CAM, SAP18, RAE1, DROSHA, DHRS4, ANKRD11, DNAJB12, PCM1, TBC1D2, TATDN1, FXR1, CAT, LUC7L3, BTN2A1, PIN4, RNASE4, IFIT1, ING2, MRFAP1L1, IFI16, CD58, CNOT10, CASP1, N4BP2L2, ANAPC4, KPTN, CKAP2, PPP2R2D, TFIP11, RRS1, NOP56, OSBPL2, CPVL, GPATCH4, OGFR, CPSF1, RNH1, NAA16, ZNF165, DDX41, NUDC, NSA2, PALMD, NPRL2, C7orf25, KIDINS220, SNF8, FAM50B, CCHCR1, TPR, UMPS, CUL2, NMRK1, NDUFV1, GLMN, PLAT, CDK5RAP3, CCAR1, NMT1, PPFIA1, USP47, RBBP6, SMOC1, WDR1, ZNF8, DTNBP1, ERMARD, IFIT3, TTF1, RBM17, WDR18, NCOR2, CCT6A, PLAA, YARS2, COQ3, EED, MND1, LIPT1, SNX1, KIF26A, HTATSF1, AURKAIP1, MRPS26, IER5, SNRPB2, NOL8, ELOA, DDX20, PSMD4, PRPF31, FOLR1, CEBPZ, UBA3, NME7, DDX46, XRCC4, THNSL1, IFT22, ZC3H15, SF3B1, UTP6, SDHA, SAPCD2, HBS1L, MCF2L, PDHA1, IGFBP7, HK1, POLA2, RRP1, CWC27, IFT38, ING1, CPSF6, MET, SPATC1L, PFKP, OAT, QRSL1, PRPF6, POLRMT, THAP7, SMYD3, CBR3, CRYBG3, AHCTF1, CLGN, DNM1L, NASP, BBS7, NOP53, NOC3L, SAMHD1, RPF2, PMS1, FUBP1, EIF3B, TP53I3, CTSV, UTP14A, WDR4, DDX19B, ATP1B3, TREX2, EXOSC9, TNFRSF10A, MACROD1, PYGL, MYL6B, PSMD6, HCCS, SH2D4A, CHD2, TSFM, RAD51B, DDX42, IGHMBP2, GLA, SUGT1, ANKLE2, MAP4K5, TAF13, BLVRA, TKT, LAMA1, PWP1, NAGLU, EIF5B, BMS1, ZFYVE19, MED17, TAX1BP1, RARS1, SMC4, PRIM1, EPRS1, HOMER3, STX4, DCAF6, PSMA2, GLE1, NAA15, CTPS1, CDK5RAP2, TMED1, PSMC2, MTREX, NUP93, NUP107, ELL3, CNP, TCP10L, MPHOSPH10, UQCRC1, DIO2, PCCA, CUL3, SCNM1, CDC16, ABCE1, DUS1L, BUD23, SPINK5, BBS4, CLTCL1, BNIP1, CLK3, MIPOL1, EDF1, EMC2, AIFM2, FRG1, ZW10, EPCAM, PSMB8, DHX15, HSPA9, WBP4, ECT2, KIF3A, CFHR1, DYNC1H1, ACOT9, HNRNPD, WDR12, FLII, SNX2, SYNCRIP, RP9, GART, NAPRT, PSMA3, MCCC1, ATRX, CWF19L1, EXOSC3, PDCD6IP, BCCIP, SELENOS, BCLAF1, TARS2, ISG20, SP110, VARS2, IP6K2, EXOC2, PSMD12, IPO4, SMARCA4, EHD1, RALY, PEX14, SSB, NSUN2, UPF3A
Column: gb-2006-7-11-r113-S4.xls-PTB_control-Gene

Genes (696): OSGIN2, BRAF, PLLP, TSKU, PFN2, SAYSD1, RBM18, ISCA1, LYSMD1, LSM5, MED31, PGAP4, PRRT1, ARMC10, EIF4E2, CGGBP1, SLC25A39, ZNF580, CRTAP, PPFIBP1, PUM2, PRUNE1, GPR107, CDC42SE1, PAK2, SEC24B, CD24, FAM177A1, FOXL2, APH1A, FAM53C, EI24, ELF4, SOCS2, MAP2K4, PKD2, RBPMS, ZCCHC24, B4GALT6, UBQLN2, RUNX1, POGK, BLOC1S3, PYM1, SMIM29, NAGA, ZNF561, PLAGL2, CDK19, DR1, TEX261, B4GALT5, ZNF385A, FERRY3, PTMS, RC3H2, SPRED1, PRDX6, OAF, CBFA2T2, FKBP1A, MIMS2, UBE2J1, ARPC4, CASC3, CMTM6, RBM4B, UBE2G1, RCHY1, CNIH1, UBIAD1, NBPF9, HMGN4, DCAF12, MAP2K3, THTPA, DCLRE1B, SATL1, BCL9, PCGF2, FRAT2, EZH1, SMARCAD1, SNX11, LHX2, BRI3, MOB3B, CREBL2, RPL28, TFAP2A, POC1B, GNA12, AKT1S1, VAMP2, SENP1, PROSER1, BID, PTAR1, AGFG1, UBE2E2, PAX8, SERTAD2, SLC9A5, PPT2, VPS72, TGFA, BCL7B, STRN4, TRIM14, RABL2A, ILRUN, BPNT2, SERAC1, SOCS5, DNAL4, B4GALT7, NDST2, ZNF232, MICALL1, FCGR2A, EIF4A1, UBE2N, RNF24, FAM107B, SLC16A5, HECTD2, LZIC, CSNK1A1, PSMD9, RGS10, SIX2, SP2, RABIF, ZNF444, MTHFD2L, PIP4K2C, ST7, GMFB, SOX4, ELK4, F2RL2, TMEM120A, ZNF384, ADO, GLCCI1, PSPH, PAQR7, LYPLA2, FBXL14, DNAJC27, FBXO41, DLGAP4, BSCL2, PDPK1, PLSCR3, BBOF1, USP21, CHRAC1, NPRL3, RNF38, CTDSP2, VANGL1, PHTF2, E2F4, URM1, CDK2AP2, DTD2, KLF3, B3GALT6, TCEA1, UBE2V1, ARAF, GIT1, DESI1, GALNT1, SLC25A32, STX17, MAPK9, CHD8, H2BC5, RNF11, PTGR3, HOXA10, ZDHHC6, R3HDM4, PBX3, FERMT1, RNF125, FIBCD1, TAX1BP3, NRF1, PPARA, RFX5, CTDSP1, ARF5, KATNAL1, ARF6, BCL3, SCMH1, MLLT10, CENPV, PSME3IP1, IDS, SPPL3, FOXN3, TOR2A, ANKH, SRD5A1, ZNF655, CCAR2, FAABTP, EIF4H, FLOT2, CPNE2, B3GNT5, PURA, GALNT2, THEM4, NLN, TCF12, GAS2L1, SCAMP2, MAP3K3, RRAS2, ULK3, NOL7, FAM199X, MAL2, TATDN2, XK, POM121, SLC66A3, STK24, MYLIP, SNX12, SLC25A37, ZFP36, PRKRA, RAB18, TCEA2, MKNK2, FOXJ2, CSRNP2, METTL4, DESI2, NEK7, CTNS, PPP2R5E, PDPR, CPM, MTRR, TMPO, ANGEL1, CCDC34, OPN3, MLLT11, KCNK1, CBX5, NHSL3, FZD4, SEC14L1, FRS2, UGCG, GAPDHS, PDE4DIP, ACTR2, FKBP7, RNF41, KDM5B, CAMTA2, RAB28, JRK, ZNF398, RNF139, TEAD1, MCTP2, BAG1, TFDP1, ZKSCAN8, SUDS3, BCAR1, PTPN9, UBE2R2, NKTR, KATNBL1, PKM, AGO1, KHDRBS1, RAB3IP, ATG7, PPP2R5C, PIP4K2B, ZDHHC9, UNC119, LDLRAP1, ABLIM1, PTP4A3, HOXA3, TRIM8, NPDC1, PLEKHH1, EFHC1, CCNI, RNF26, CDC25B, WIPI2, WAC, GGPS1, KCMF1, RYBP, RAB5B, RCOR3, ZXDB, RAB8B, PABIR1, PCGF5, TINCR, MYT1L, VAMP3, BACE1, PLPP5, STX12, UBE2L3, ATOSB, BAX, GDAP1L1, EIF4E3, LMBR1L, TWIST2, AIMP2, ASPH, FAM217B, PIAS3, ZNF395, BET1L, RARG, INPP1, AHCYL1, SAV1, CDIP1, MPL, SIAH2, RABL3, PEX13, ARL5A, NFRKB, ZNRF1, ADIPOR2, NCS1, PAQR3, MCU, EP300, LATS2, ACTR3B, BCL2L11, ABHD16A, CCNY, STX7, SMARCD1, ACVR1B, TUBE1, NTAN1, VAMP7, PLEKHF2, PAPOLA, RALB, CIDEB, BMAL2, PITHD1, ATG13, C19orf12, SPG21, ELK3, PEX11B, U2AF1L4, RAB2B, DYRK2, MMD, SLC35D1, SPRED2, MICAL2, GOSR2, CYB561D1, BAZ2A, SIAH1, E2F5, CARD19, RAP2A, GOLGA7, SAMD10, CNOT7, PGRMC2, YWHAH, GFPT2, TRIM26, ELL3, NECAB3, PIGF, PACS1, RNASEH1, MDFIC, EHD2, MED14, TTYH3, SF1, EIF2AK1, PNKD, TMEM9B, IDE, ENTREP3, TLCD3A, NDFIP2, CDKN1A, STAU1, NFKBID, TBC1D22B, UBE2F, BCL9L, SLC25A51, DMKN, DNAJA4, DOCK9, TFF2, TNFSF13, SLC35G1, STK17A, RALBP1, TBC1D13, NFIC, CCND3, SPATA2, ZNF436, KRAS, KIAA1958, UHMK1, HELZ, IQSEC2, PPP3CB, SIDT2, TMEM183A, TSPAN13, ST3GAL2, ATOH7, PLPPR2, CANT1, AGAP3, RSBN1L, CHST14, DEXI, PPP1R11, RAF1, INSIG1, SLC75A1, ERG28, RABL2B, PDE4A, TP53RK, QDPR, CACUL1, PLAGL1, SUMO3, GPR160, PPP1R18, SLC29A2, ABI2, CCNG2, KDSR, KLHL15, RRP12, FBXO42, BRPF3, NREP, MTMR2, H4C14, TWSG1, PPP3R1, ADA, SRSF8, H2BC21, BRWD1, LMBR1, TMX4, EIF4EBP2, PCED1A, MED28, ITPRID2, ALAS2, SLC25A22, MIDN, TMED2, NFAT5, PTPDC1, SEC61A2, MIB2, RAP2C, TCTA, ENY2, CERS5, LPGAT1, CCDC50, ARIH2, HAS3, TIRAP, SESTD1, ZBTB34, LY6G5C, SORBS3, PLEKHA1, C6orf136, MAX, ARL8B, BCAP29, DLX4, PHF12, PHF10, HAPSTR1, SLC35A4, TASOR, GANAB, SNX17, NDST1, RAD51D, WIZ, MATR3, RBM15, PIM1, LRRC41, PIK3R2, TTLL5, UBL3, ZNF280B, STRADB, ARID1A, ZBTB2, RPL23, FKTN, C6orf89, MIF4GD, TMEM39B, MMP19, CABLES2, COPS7B, SLC35C1, EPOR, UBE2E3, MOB3A, AP1S2, CES2, GTF2H1, ATG10, FAM89B, DUSP7, EDNRB, DCAF10, CAMK2N2, IGDCC4, HMGXB4, COQ6, CEBPG, ELK1, BCL10, DCTD, JAZF1, MGLL, PDXP, SDR39U1, TBC1D20, PBX1, RAB40B, PRKAB2, IKZF5, VGLL4, SLC10A3, MBP, SNX16, TMEM268, GPNMB, SUPT4H1, TUBGCP3, PPARG, GLIPR1, NDEL1, MIER2, KHNYN, APEX2, PPM1A, RFC1, KCTD13, FAM120AOS, PSKH1, RHOT1, SNRNP27, SRSF11, DUSP5, MGAT1, CBLB, ZBTB6, KCNC4, PSME3, SLC31A2, UROS, BTG1, AJUBA, H4C8, TMCO6, NKIRAS2, MTMR12, IKZF4, UBQLN4, ZNF451, SOX7, CTDNEP1, SLC41A1, PLEKHA3, DCAF7, F8A1, VAMP1, GNG12, MECR, TMTC1, SH2B3, IMPACT, ALOX12, SLC36A4, YPEL3, TRAK1, RHOG, POPDC3, MAZ, PHC2, TSEN15, NLK, ZBTB26, PRRC2B, MBD6, C9orf72, PIGW, ICMT, TGIF2, TUT1, TARBP1, UBE3C, RGMB, RUSC1, ZMAT3, NCOA3, TNPO2, GIGYF2, MEF2A, STYX, LHFPL2, NR6A1, PRR3, TNKS, TRAM2, ARL2BP, NETO2, AKT1, DVL3, CDC14B, MAPK8, ZDHHC4, MAPKAP1, CHPT1, EXTL2, CD276, ZFP91, PPP6C, THAP11, NIPA2, UBE2D2, RTL8C, FAM114A2, SPIRE2, PPP2CB, CMTM4, ARG2, MOSPD3, STX3, KCTD6, YTHDF3, PDCD6, HDAC7, CHD1L, PANK1, SLC35D4, CAV2, AGPAT1, NIPA1, MARVELD1, TCFL5, TSPAN14, MECP2, SLC6A8, CTBS, RETREG2
Column: gb-2006-7-11-r113-S4.xls-Common-Gene

Paper: PMC1794580 (part 2 of 2)
